Source: Rummagene, which extracts columns of genes from supplementary tables. Genes are given as human symbols even where the study used another organism, and not in the table's order.

Genes (1104): SPG11, TUSC3, KLHL40, SLC45A2, HNF1B, SP110, TNNI3, SOS1, POLH, CDHR1, PLIN1, HOXB13, GORAB, RP1, ENO3, SLC5A1, SLC26A4, ALG12, GBA1, COL17A1, TPM2, TBX5, BMP4, PNKP, SPAG1, ARID1B, DDX3X, EXT2, KCNQ2, RUNX2, TBX4, CPT1A, COCH, PIGV, TRIP11, PPT1, ESCO2, PLOD1, DRC1, DSP, NRAS, TUBA8, CARD9, PEX1, CHEK2, SLC3A1, NIPAL4, IL10RA, FANCD2, HGF, NPHP1, UBA1, EPCAM, F9, CYP7B1, WRAP53, CDKN2A, CYP27B1, PIK3R2, COQ8A, BRCA1, NR2E3, F8, NPHP4, SPATA7, CHST3, ANO5, AIP, NDRG1, GNE, USH2A, KCNJ2, STRA6, AMH, TUBA1A, B4GALNT1, PROP1, CHRND, DHDDS, COG1, KIFBP, PNPT1, MYH2, IRF6, NEBL, COG7, CYP27A1, TDRD7, LDLRAP1, NEUROD1, NEU1, KRAS, CD3G, ANO10, MCPH1, SURF1, ATP7A, KCNJ10, TNFRSF1A, CACNA1S, BEST1, SELENON, SLC12A3, PRKN, CDK5RAP2, GAD1, FANCC, HPS4, AGRN, DCTN1, AARS2, CREBBP, PGM1, CPT2, OPA1, FBXO7, ASL, FGF23, LRIT3, ROM1, TJP2, CUL3, MC4R, ZNF469, NAGLU, ALG2, TRPV4, TRMU, COL6A1, TMEM240, COL7A1, WHRN, BBS10, TELO2, ADAMTS13, ALG6, COG6, PMM2, BSCL2, KCNV2, CCDC39, PDGFRA, MRE11, GATAD1, EZH2, LRRK2, GHR, SCO1, FKBP10, RAD51D, SLC26A2, SCNN1B, GRM6, ABCB11, KCNJ5, KCNJ8, BAG3, EDARADD, CEP41, DLAT, PKD1, POLG2, DNAAF19, EYS, HBB, HIBCH, CUL7, RASA1, TNXB, IDUA, ROR2, SDHB, RTTN, TBC1D24, PRUNE1, SPTA1, MMAA, TNFRSF13C, NBN, PMS2, MTR, DYNC2H1, PFKM, HEPACAM, GATM, KNL1, IQCB1, GBE1, ACVRL1, FLVCR1, LAMB3, MMAB, SKI, DES, CACNA1F, ACAT1, TTR, FGB, SLC1A4, RS1, RP9, BARD1, MLH1, SKIC2, NCF2, FANCE, B9D1, DMD, NSD1, MPL, DRD2, ZNF81, KCNE2, MRPL44, CRX, ALG8, RPS6KA3, NPHS1, ABCD1, SUFU, ASAH1, LIFR, FOXN1, MCM4, CASQ2, COL4A2, SLX4, PITPNM3, STX11, ASS1, F13A1, PCNT, TCOF1, RPL5, SPTB, BTD, ARSB, AVPR2, RELN, ALDH7A1, RP2, RNASEH2B, CANT1, MYH14, RAD51C, PNPLA1, DIS3L2, CYP4V2, GH1, WRN, ADAMTSL4, CRYBB3, MEGF10, ACADS, SCN1A, ABCA4, F2, GAA, TTBK2, ELAC2, CNGB3, HADHA, PJVK, HAX1, PACS1, TOPORS, NPHP3, CPA6, TNNI2, TGFB1, SLC39A4, FA2H, RYR1, GJB1, NF1, PUS1, PCCA, GAMT, PEX26, KAT6B, BLM, CFTR, CD40, RSPH4A, MESP2, CEP152, IL12RB1, ELANE, ERCC5, KCNJ11, MYO5B, SUMF1, CLN6, ACTB, ERCC4, TSC2, ACTA2, CLDN14, CYBA, PKLR, COMP, PROKR2, FOXL2, MTFMT, SBDS, ITGA2B, PRDM16, ADCY5, TMPO, SLC33A1, FRMD7, CHAT, RETREG1, ALAS2, FH, DNAH5, GOSR2, WDR35, L1CAM, ATL1, LIG4, MYBPC3, RPGRIP1L, MFSD8, LIPA, SCN10A, MYH8, MYO7A, MANBA, PHYH, PKP2, GJB2, CIITA, MOGS, FOXH1, FSHR, CRB1, TACO1, HSD17B4, CLCN1, CLCN7, MYH6, COL2A1, FLNB, MARVELD2, FGFR2, HCN1, MTM1, RAB3GAP1, TMEM70, ATP7B, LCA5, IL7R, PANK2, ATP13A2, MCCC2, CYP11B1, PIK3CA, EVC, TGFB2, PRKDC, INVS, MPZ, GNAT2, FZD4, STIM1, MYH3, SDHD, MYH7, HMCN1, CDKL5, TPM1, KIT, CASR, RET, APC, SLC22A5, TECPR2, GYS2, TRPM6, ALDH18A1, AP3B1, RECQL4, MC2R, ALDOB, GPR179, MATN3, ANK2, UROS, NEB, XPC, NLRC4, KCND3, JPH2, TPP1, PCSK9, VPS13B, VLDLR, COL9A1, BSND, TSHB, COL4A5, OTOF, KCNA5, F5, EDA, RNASEH2C, MEFV, FREM1, SCNN1A, POLR1C, FERMT1, CACNA2D4, NOD2, DEPDC5, LHX4, BMPR2, SGSH, MYO15A, ATP6V1B1, CLPB, PDE6C, COL4A3, DNM2, EGR2, HPS1, FBXL4, NBEAL2, MSH6, CASP10, DCX, PDX1, PCDH19, DHODH, TCAP, GRXCR1, HCFC1, SH3BP2, COL11A2, FAT4, CALR3, AGT, TFG, DNAAF4, DPM2, IL10RB, DSC2, CNGB1, ZSWIM6, CDK13, TSEN54, SCN1B, CP, RIT1, HSD17B3, LRPPRC, GLUD1, COLQ, DNAAF2, COL6A2, GUSB, SCN4A, B9D2, MC1R, TNNC1, LDLR, LPIN1, CCM2, COA8, EIF2AK4, TSEN2, NTRK1, ACSF3, CDT1, ALK, PEX6, TEK, STK11, HESX1, SLC40A1, DNAAF11, GDAP1, KMT2D, PSEN2, NEFL, CFH, AMACR, TCIRG1, ADSL, COL5A1, PLA2G6, TOR1A, SAG, SLC5A7, DTNBP1, ACADM, RFX5, ACTN2, DNAI1, CYP19A1, MYO3A, PCCB, WWOX, LRP5, TTN, HRAS, AGL, SERPING1, SLC19A3, LAMA2, DPYD, SALL1, HMGCS2, GALT, MCCC1, SYNE2, KCNE1, CCDC78, MYPN, XDH, AIRE, GALC, ATP8B1, PDE6A, COL1A2, SIL1, ACE, SLC6A19, SQSTM1, SCN2A, CNTNAP2, ADGRV1, EFEMP2, FRAS1, FANCI, TP53, ERCC2, BAAT, PDLIM3, GNRHR, SUCLA2, KIF1A, GRN, D2HGDH, MMP20, HFE, GJA3, MASTL, NOTCH3, DUOX2, IGF1R, GATA2, UMPS, PLCG2, SRPX2, TFR2, CAV3, TPO, TULP1, HNF1A, SPINK5, LAMA4, CYP1B1, KMT2A, STAMBP, TYK2, CTF1, HEXA, MIP, TRIOBP, LHCGR, GCDH, CEP290, SYNE1, NFU1, WDR72, IGHMBP2, LRBA, BRAF, COL5A2, CCT5, GALNS, NPC1, ATR, ORC4, TNFRSF11A, PPP2R5D, ENAM, ORC1, NDUFA10, EIF2B2, LAMB2, NDUFB3, LTBP4, NEXN, SH3TC2, SGCA, LYST, BMP15, POMGNT1, MYLK, BRCA2, RNASEH2A, TGM5, COL10A1, ARFGEF2, DNAH11, NEK1, FLNA, FLVCR2, WDR36, CTNS, SGCG, FBN1, GLIS3, GLB1, ABCA12, STIL, SLC12A1, IL17F, IMPG2, MAN2B1, SMC1A, VWF, SARS2, ALOX12B, ALG11, PDGFRB, KLHL41, KDM6A, OCA2, LBR, SRD5A2, GFAP, ACADVL, HNF4A, SPAST, ALDOA, ATP1A3, TARDBP, LTBP2, SEC23B, LRTOMT, STXBP2, ALS2, GLE1, CYP17A1, NIPBL, SLC16A1, RBM20, BICD2, MMP9, NLRP12, EDNRB, AARS1, WDR62, AHI1, MET, CHRNB1, DCLRE1C, TMPRSS6, ADGRG1, DHTKD1, EGFR, MPDU1, RB1, PRKCSH, FGA, TPM3, CDH1, ACVR1, KIF7, GP9, HPS5, TGFB3, ANKRD26, ALDH5A1, DOK7, PIK3R1, TREM2, CHD2, TGFBR1, KCNC3, TMEM231, MYL3, CYB5R3, LEFTY2, ISCA2, ABCD4, ETFA, DNAI2, DSPP, CYP11B2, PSMB8, HLCS, MMUT, TMPRSS3, CLN8, GSDME, TSC1, ALDH3A2, PIK3CD, PTH1R, PEX12, LMNA, INF2, MBTPS2, MKS1, SALL4, HGD, GJA1, COG5, EDAR, HR, FLT4, PINK1, MAP2K1, SLC6A8, SCN9A, LMAN1, ACTC1, AAAS, ANK1, LRP2, BMP2, G6PC1, STAT3, IL17RA, ALPL, B3GALT6, RAX, TBCE, ENPP1, ACP5, TSHR, CDH23, IDH2, STXBP1, RBBP8, CPAP, THAP1, TMEM67, DHCR7, KLF11, RSPH9, TCN2, NMNAT1, MLC1, PMP22, MPV17, POLE, MYH9, PYGM, ASPM, BBS4, COL4A1, PCARE, GRIP1, SGCB, F13B, KCNQ4, CTRC, HJV, ACAD9, CBL, MUSK, AP4E1, EIF2AK3, SLC35C1, LITAF, TG, PRX, SLC17A5, CPLANE1, MPI, VCAN, VPS33B, NHLRC1, TRPM1, POLG, FBP1, ZFPM2, BRIP1, TTC21B, MYOM1, JUP, TYR, ARL13B, RAG1, GJB6, CHD7, TXNRD2, LARS2, CAPN3, KCNQ3, DOCK8, B3GLCT, MYOC, PHKA2, GPC3, ABCG8, VCL, IRAK4, PRKAG2, TNFRSF13B, SLC6A5, SERPINB6, IFITM5, WDR19, SFTPD, RPGR, RAF1, RFXANK, SYNGAP1, SCN8A, CTSD, MVK, HEXB, NODAL, SBF2, BDNF, NHP2, TNFRSF11B, FAH, TH, GFI1, KCNH2, SDCCAG8, COL9A3, POMT2, PAX9, DARS2, NME8, SIX6, PNPO, GM2A, ALG9, GJB3, MGP, FGFR3, SERPINA1, OPHN1, MYOT, TMEM43, SMPD1, TRPM4, ZFYVE26, NLRP7, PAH, EYA4, FAS, SLC2A10, GUCY2D, GCK, MST1R, ASPA, MEN1, MASP2, EP300, BCKDHA, DYNC1H1, CCDC50, HSD3B7, SLC17A8, JAK3, FARS2, ARSL, RYR2, WNK1, SLC2A2, ANKRD1, ABCC2, MYH11, COL6A3, PEX14, PDSS2, DNAAF1, ATM, COL27A1, EGLN1, FIG4, TRPC6, MFN2, RFT1, APOB, COL3A1, PALB2, UNC13D, FANCF, TMEM216, CDKN1B, CUBN, PRICKLE1, RPE65, TF, HSPG2, ELP1, DSG2, DYSF, CNGA1, XRCC2, CDAN1, POLD1, EPM2A, VHL, PRRT2, MMACHC, ERCC6, NPHS2, ACOX1, PTCH1, PEPD, ATP6V0A2, ABCB4, XIAP, ELN, RPGRIP1, PKHD1, COL9A2, PNPLA2, PROC, RAB18, DNMT1, NOBOX, ETFDH, AK2, CBS, SEMA4A, WDPCP, EVC2, KCNQ1, SETBP1, MSX2, INPP5E, ACAD8, KISS1R, PHEX, MECP2, TMC1, ECEL1, NDP, EARS2, MUTYH, SMS, SMARCAL1, PNP, SCN3A, ELOVL4, BBS2, DNAAF5, BMPR1A, SLC24A1, MLH3, SPINK1, MTHFR, FBN2, DLL3, PTEN, CHRNE, GPD1L, SACS, ABCC6, GYS1, TGFBR2, RMND1, HSPB1, GLA, GHRHR, POMT1, KLF1, MSH2, SLC2A1, RAB3GAP2, AGXT, EFHC1, EIF2B5, ENG, CD19, CACNA1A, FANCG, ALG1, PKD2, PLN, ACTG2, SCN5A, PRSS1, NDUFS1, CTSC, FANCM, CDC6, ATP6V0A4, SDHA, DLD, UMOD, FGFR1, CC2D2A, COL4A4, AGA, TECTA, PLCE1, ABCC8, FKTN, FUCA1, CLCN2, BBS5, CDK4, MTTP, KRT5, F12, MKKS, SLCO1B3, GNAO1, JAG1, BBS9, CHRNA2, IFIH1, NDUFV1, ZFYVE27, FOXP1, IDS, PCDH15, SMAD3, RAG2, MERTK, DYRK1A, C19orf12, TK2, A2ML1, ESRRB, MYO1A, FREM2, SHOC2, BUB1B, KIF5C, MTMR2, SPG7, SOX3, RAI1, LAMC2, FMO3, RAPSN, BBS1, RAD50, SOD1, GDF1, MCEE, FYCO1, ABCB1, COX10, GLIS2, PTPN11, MAP2K2, TINF2, MYL2, CDON, SLC4A1, PSEN1, CPS1, FANCA, ODAD1, BCKDHB, FKRP, SHROOM4, OTC, SLC16A2, PYGL, MTPAP, GMPPB, TNNT2, PLG, WFS1, INSR, LDB3, FLNC, SLC25A15, EYA1, SLC52A2, AIPL1, PDHX, TWNK, RARS2, LEP, DDC, EPHA2, ADAMTS2, ARHGAP31, CTC1, BBS12, DISP1, SUCLG1, GLI2, COX4I2, COL11A1, SLCO1B1, NAGA, GATA6, PRKG1, GLI3, SETX, EXOSC3, EDN3, TRDN, PRODH, ADAR
Column: famiglietti_supplementarytables1_rev_baz040.xlsx-common-Gene
Caption: variants in UniProtKB/Swiss-Prot that were also reported in the ClinVar records with 2-star status (**Supplementary Table S1**)  Click here for additional data file

Paper: PMC6444058
